Paper: PMC8184594
Gene lists read by software from the paper's tables and supplementary files (Rummagene). Names were converted to human gene symbols, whatever the organism studied; row order is not kept.

Column: NIHMS1672385-supplement-1.docx-4-Gene_Name
Caption: The subjects included in the analysis were reflective of the total CAMP population (see **Table E1**)
Genes (78): PLCE1 ABCE1 GPBP1 CCDC39 CTNNBIP1 GRB10 PHKB CAMSAP2 ADRB3 UBN2 SKP1 TRIM2 FLNB DERA ABHD17C SCFD1 MAGI2 RTKN SEMA3A BRWD3 TBC1D14 PTGR2 RBM20 ZFP90 OS9 HS3ST4 SELENOI TBPL1 FAXC CARMIL1 ADH6 EBF1 GOLGB1 DDX31 MMP16 LRP5 CYFIP2 PPP3CA AGPAT3 TFAP2A NAIP CLEC16A CMAS YES1 SCN2A RBPMS2 ABI2 RGS7 NOTO DNAL1 ERLIN1 LPXN SNW1 EPB41L5 HNRNPH2 ACTB SRGAP1 NBPF10 NLN EXOC8 FOXE1 MARVELD2 CYP46A1 MBTD1 PLCL2 RBKS RAD23B CACNA1D BLM SPMIP9 DOK6 MDFIC SENP2 ST6GALNAC3 ZNF704 PCBP2 LRCH2 PRKD3

Column: NIHMS1672385-supplement-1.docx-4-ENSEMBL_ID
Caption: The subjects included in the analysis were reflective of the total CAMP population (see **Table E1**)
Genes (76): PRKD3 TFAP2A PTGR2 ABHD17C RBPMS2 ST6GALNAC3 ZFP90 DOK6 ABI2 AGPAT3 ADH6 NOTO GOLGB1 UBN2 SRGAP1 BLM MBTD1 CAMSAP2 CYP46A1 FOXE1 DERA PLCL2 ADRB3 ZNF704 CLEC16A ERLIN1 NAIP BRWD3 PHKB NLN MDFIC LRCH2 GPBP1 SPMIP9 HS3ST4 SEMA3A SENP2 MAGI2 ABCE1 MMP16 TBPL1 SKP1 CTNNBIP1 DDX31 PLCE1 EBF1 LRP5 SCFD1 DNAL1 HNRNPH2 TBC1D14 FAXC SNW1 SELENOI RTKN OS9 YES1 RGS7 EPB41L5 GRB10 PCBP2 CACNA1D RBKS RBM20 TRIM2 ACTB LPXN RAD23B FLNB CMAS SCN2A CYFIP2 EXOC8 PPP3CA CARMIL1 MARVELD2

Column: nihms-1672385.nxml--Genes
Caption: cluster was characterized by the Pleckstrin homology (PH) domain (IPR001849) InterPro protein functional group (**Table II**)  Functional enrichment of putative target genes of hsa-miR-145-5p from DAVIDENSG00000116903ENSG00000106070ENSG00000115825ENSG00000206052ENSG00000114993ENSG00000115109ENSG00000178585ENSG00000138814ENSG00000113558ENSG00000162337ENSG00000163904
Genes (11): SENP2 CTNNBIP1 LRP5 EXOC8 SKP1 DOK6 RTKN PRKD3 PPP3CA GRB10 EPB41L5
